Paper: PMC6533509
Source: Rummagene, which extracts columns of genes from supplementary tables. Genes are given as human symbols even where the study used another organism, and not in the table's order.

Column: JCMM-23-4375.nxml--mRNA
Caption: Six metagenes including WDR72, C14orf**3**  Intersection of difference analysis between group long and short. Threshold of difference analysis adjusted P < 0.05 & |log2FoldChange|>1WDR72C14orf39TIMP1CHIT1ROS1EREG
Genes (6): C14orf39 CHIT1 EREG ROS1 TIMP1 WDR72
